Paper: PMC7726318
Source: Rummagene, which extracts columns of genes from supplementary tables. Genes are given as human symbols even where the study used another organism, and not in the table's order.

Column: fphys-11-612510.nxml--Protein
Caption: A schematic summary of the main phosphorylations discussed is shown in **Table 2**  Feeding-related phosphorylation of clock componentsCLOCKBMAL1CRY1CRY2PER1Rev-Erbα
Genes (5): PER1 CLOCK CRY1 BMAL1 CRY2
